Paper: PMC10027853
Source: Rummagene, which extracts columns of genes from supplementary tables. Genes are given as human symbols even where the study used another organism, and not in the table's order.

Column: 41467_2023_37230_MOESM7_ESM.xlsx-sc_nonNaive_RNA_cluster_markers-gene
Caption: and performed scRNA-seq to generate paired RNA and TCR libraries. Following clustering of the 1**4**  Supplementary Data 4
Genes (2394): A1BG, AAK1, AAMP, AATF, ABCB1, ABCC1, ABCD2, ABCE1, ABHD14B, ABHD17A, ABI3, ABLIM1, ABRACL, ACAA2, ACAP1, ACAT1, ACAT2, ACOT7, ACOT8, ACP1, ACP5, ACSL4, ACTB, ACTG1, ACTL6A, ACTN4, ACTR2, ACTR3, ADA, ADAM10, ADAR, ADD3, ADGRE5, ADGRG1, ADRB2, ADRM1, ADSL, ADSS2, AFF1, AGK, AGO3, AGPAT4, AGTRAP, AHCTF1, AHCY, AHNAK, AHR, AHSA1, AIF1, AIMP1, AIP, AK2, AKAP13, AKIRIN2, AKNA, AKR1A1, AKR1B1, AKR7A2, ALDOA, ALKBH7, ALOX5AP, ALYREF, ANAPC11, ANAPC15, ANAPC16, ANK3, ANKLE2, ANKRD12, ANKRD36, ANKRD44, ANP32A, ANP32B, ANP32E, ANXA1, ANXA11, ANXA2, ANXA4, ANXA5, ANXA6, AOAH, AP1B1, AP1M1, AP1S1, AP2S1, AP3M2, AP3S1, APBB1IP, APEX2, APH1A, APLP2, APMAP, APOBEC3C, APOBEC3G, APRT, AQP3, ARAP2, AREG, ARF5, ARF6, ARGLU1, ARHGAP11A, ARHGAP15, ARHGAP26, ARHGAP30, ARHGAP5, ARHGAP9, ARHGDIA, ARHGDIB, ARHGEF1, ARHGEF7, ARID1A, ARID4B, ARID5A, ARID5B, ARIH1, ARIH2, ARL14EP, ARL4A, ARL4C, ARL5A, ARL6IP1, ARL6IP5, ARL6IP6, ARLN, ARMH1, ARPC1B, ARPC2, ARPC3, ARPC4, ARPC5, ARPC5L, ARPP19, ARRB2, ASCC3, ASCL2, ASF1B, ASPM, ASPSCR1, ASRGL1, ATAD2, ATAD5, ATF7IP, ATF7IP2, ATIC, ATM, ATOX1, ATP11B, ATP1A1, ATP1B3, ATP2A2, ATP2B1, ATP2B4, ATP5F1A, ATP5F1B, ATP5F1C, ATP5F1D, ATP5F1E, ATP5IF1, ATP5MC1, ATP5MC2, ATP5MC3, ATP5ME, ATP5MF, ATP5MG, ATP5MJ, ATP5MK, ATP5PB, ATP5PD, ATP5PF, ATP5PO, ATP6V0B, ATP6V0D1, ATP6V0E1, ATP6V1D, ATP6V1F, ATP6V1G1, ATP8A1, ATP8B2, ATRAID, ATRX, ATXN2L, AURKAIP1, B2M, B4GALT1, BABAM1, BACC1, BAK1, BANF1, BARD1, BATF, BATF3, BAX, BAZ1B, BBLN, BCAS2, BCAS4, BCAT2, BCL11B, BCL2, BCL7C, BCLAF1, BEX2, BHLHE40, BIN1, BIN2, BIRC3, BIRC5, BLMH, BLOC1S1, BLOC1S2, BLTP1, BLVRA, BMS1, BNIP1, BOLA3, BOP1, BPTF, BRAF, BRCA1, BRCA2, BRI3BP, BRIP1, BRK1, BRWD1, BSG, BST2, BTF3, BTG1, BTG2, BUB1, BUB3, BUD31, BZW1, BZW2, C12orf57, C12orf75, C15orf61, C19orf53, C1D, C1QBP, C1orf162, C1orf21, CA5B, CABIN1, CACYBP, CALM1, CALM2, CALM3, CALR, CAMK2N1, CAMK4, CAMLG, CAMTA1, CANX, CAP1, CAPG, CAPN7, CAPNS1, CAPRIN1, CAPZB, CARD16, CARHSP1, CARS1, CASK, CASP1, CASP4, CASP8, CAST, CBLB, CBR1, CBX1, CBX3, CBX5, CCDC107, CCDC124, CCDC167, CCDC25, CCDC28B, CCDC34, CCDC85B, CCDC88C, CCL3L1, CCL4, CCL4L2, CCL5, CCNB1, CCNB2, CCNG1, CCNH, CCNI, CCNL1, CCNT2, CCPG1, CCR6, CCR7, CCT2, CCT3, CCT4, CCT5, CCT6A, CCT7, CCT8, CD164, CD2, CD226, CD247, CD27, CD28, CD300A, CD320, CD37, CD38, CD3D, CD3G, CD40LG, CD44, CD46, CD47, CD48, CD5, CD52, CD53, CD55, CD6, CD63, CD69, CD7, CD70, CD74, CD81, CD82, CD84, CD8A, CD8B, CD96, CD99, CDC123, CDC14A, CDC20, CDC25B, CDC26, CDC42EP3, CDC42SE1, CDC45, CDC50A, CDC6, CDCA4, CDCA7, CDCA7L, CDCA8, CDK12, CDK2, CDK2AP1, CDK2AP2, CDK4, CDK6, CDKN1B, CDKN2D, CDKN3, CDT1, CDV3, CEBPB, CEBPD, CELF2, CEMIP2, CENPE, CENPF, CENPH, CENPK, CENPM, CENPN, CENPP, CENPQ, CENPU, CENPW, CENPX, CEP15, CEP152, CEP55, CEP57, CEP78, CERK, CFL1, CFLAR, CHAF1A, CHAF1B, CHCHD1, CHCHD10, CHCHD2, CHCHD3, CHCHD5, CHD4, CHD9, CHEK1, CHLSN, CHRAC1, CHST12, CIAO2A, CIAO2B, CIB1, CIRBP, CISD3, CISH, CITED4, CKAP2, CKAP5, CKLF, CKS1B, CKS2, CLDND1, CLEC2B, CLEC2D, CLIC1, CLIC3, CLIP1, CLK1, CLN6, CLNS1A, CLSPN, CLSTN1, CLTA, CLTB, CLTC, CMC1, CMC2, CMIP, CMTM7, CNBP, CNN2, CNOT6L, CNPY3, COA1, COA3, COG5, COLQ, COMMD3, COMMD6, COMTD1, COPB2, COPE, COPRS, COPS3, COPS9, COPZ1, CORO1A, CORO1B, CORO7, COTL1, COX16, COX17, COX20, COX4I1, COX5A, COX5B, COX6A1, COX6B1, COX6C, COX7A2, COX7A2L, COX7B, COX7C, COX8A, COXFA4, CPNE2, CPSF3, CPSF4, CPSF6, CREBBP, CRELD2, CREM, CRIP1, CRTAM, CRYBG1, CS, CSE1L, CSK, CSNK2B, CSRNP1, CST7, CSTB, CTBP1, CTCF, CTDNEP1, CTDSPL2, CTNNAL1, CTNNB1, CTSA, CTSC, CTSD, CTSH, CTSW, CUL3, CUTA, CX3CR1, CXCR3, CXCR4, CXCR6, CXXC5, CYB561D2, CYB5B, CYBA, CYBC1, CYC1, CYCS, CYLD, CYRIB, CYTH1, CYTIP, CZIB, DAP3, DARS1, DAZAP1, DBF4, DBI, DCAF13, DCPS, DCTN3, DCTPP1, DDB1, DDB2, DDIT4, DDOST, DDT, DDX1, DDX17, DDX21, DDX24, DDX39A, DDX39B, DDX5, DDX6, DECR1, DEK, DENR, DGCR6L, DGKA, DGLUCY, DGUOK, DHFR, DHRS7, DHX15, DHX9, DIAPH1, DIAPH3, DIP2A, DKC1, DNAJA1, DNAJB1, DNAJB11, DNAJB6, DNAJC1, DNAJC15, DNAJC19, DNAJC7, DNAJC8, DNAJC9, DNM1L, DNM2, DNMT1, DNPH1, DOCK11, DOCK8, DOK2, DPP4, DPY30, DRAP1, DRG1, DSTN, DTD1, DTHD1, DTL, DTYMK, DUSP1, DUSP2, DUSP4, DUSP5, DUT, DYNC1H1, DYNC2I2, DYNLL1, DYNLT1, DYNLT2B, DYNLT3, DYRK2, E2F1, E2F2, EBNA1BP2, EBP, EBPL, ECH1, ECI1, EDF1, EEF1A1, EEF1B2, EEF1D, EEF1E1, EEF1G, EEF2, EEIG1, EFHD2, EGLN2, EHBP1L1, EID1, EIF1, EIF1AY, EIF2AK2, EIF2D, EIF2S1, EIF2S2, EIF2S3, EIF3A, EIF3B, EIF3D, EIF3E, EIF3F, EIF3G, EIF3H, EIF3I, EIF3K, EIF3L, EIF4A1, EIF4A3, EIF4B, EIF4E, EIF4E3, EIF4G1, EIF4G2, EIF4H, EIF5A, EIF6, ELAVL1, ELF1, ELK3, ELMO1, ELOB, ELOC, EMB, EMC10, EMC6, EMD, EML4, EMP3, ENC1, ENO1, ENSA, ENTPD1, EOMES, EP300, EPB41, ERAP2, ERH, ERN1, ESD, ESYT1, ETF1, ETFA, ETFB, ETHE1, ETS1, EVI2B, EVL, EWSR1, EXOSC5, EXOSC8, EZH2, EZR, F2R, FAAP20, FABP5, FAM107B, FAM111B, FAM162A, FAM174C, FAM177A1, FAM32A, FAM76B, FANCA, FANCD2, FANCI, FARSA, FAU, FBL, FBXL6, FBXO32, FBXO41, FBXO5, FBXO7, FBXW5, FCGR3A, FCGRT, FCMR, FCRL3, FCRL6, FDFT1, FDPS, FEN1, FERMT3, FGFBP2, FGL2, FGR, FH, FIBP, FIRRM, FIS1, FKBP11, FKBP1A, FKBP3, FKBP5, FLAD1, FLNA, FLT3LG, FMNL1, FNBP1, FOS, FOSL2, FOXN2, FOXP1, FTH1, FTL, FUNDC2, FURIN, FUS, FXYD5, FXYD7, FYB1, FYN, G3BP1, G3BP2, G6PD, GABARAP, GABARAPL1, GABARAPL2, GADD45GIP1, GAPDH, GAR1, GART, GATA3, GBP1, GBP2, GBP4, GBP5, GCC2, GCH1, GCHFR, GDI1, GDI2, GET3, GGCT, GGH, GHITM, GIMAP1, GIMAP4, GIMAP5, GIMAP6, GINS2, GK5, GLG1, GLIPR1, GLIPR2, GLO1, GLRX, GLRX3, GLRX5, GLS, GLYR1, GMFG, GMNN, GMPS, GNA13, GNAI2, GNAS, GNB2, GNG2, GNG5, GNLY, GNPDA1, GNPTAB, GON7, GOPC, GOT2, GPATCH8, GPN3, GPR155, GPR171, GPR174, GPR183, GPR65, GPRIN3, GPS2, GPSM3, GPX4, GRAMD1A, GRHPR, GSK3B, GSPT1, GSTK1, GSTO1, GSTP1, GTF2I, GTF3A, GTF3C1, GTF3C6, GTPBP4, GUK1, GUSB, GYG1, GYPC, GZMA, GZMB, GZMH, GZMK, GZMM, H1-10, H1-2, H1-3, H1-4, H1-5, H2AC11, H2AX, H2AZ1, H2AZ2, H3-3A, H3-3B, H3C10, H3C2, H3C3, H3C7, H4C3, HADH, HADHA, HAT1, HAUS4, HCFC1, HCLS1, HCST, HDAC1, HDAC2, HDAC3, HDDC2, HDGF, HEBP2, HELB, HELLS, HELZ, HERC1, HERC2, HERPUD1, HGSNAT, HIGD2A, HIKESHI, HINT1, HINT2, HIRIP3, HLA-A, HLA-B, HLA-C, HLA-DMA, HLA-DMB, HLA-DPA1, HLA-DPB1, HLA-DQA1, HLA-DQB1, HLA-DRA, HLA-DRB1, HLA-DRB5, HLA-E, HLA-F, HMG20B, HMGA1, HMGB1, HMGB2, HMGB3, HMGN1, HMGN2, HMGN3, HMGN4, HMMR, HNRNPA1, HNRNPA2B1, HNRNPA3, HNRNPAB, HNRNPC, HNRNPD, HNRNPF, HNRNPH1, HNRNPK, HNRNPL, HNRNPLL, HNRNPM, HNRNPR, HNRNPU, HNRNPUL2, HOPX, HPGD, HPRT1, HSD17B10, HSP90AA1, HSP90AB1, HSP90B1, HSPA5, HSPA8, HSPA9, HSPB1, HSPBP1, HSPD1, HSPE1, HTATSF1, HTT, HUWE1, IARS1, ICAM2, ID2, IDH2, IDH3B, IDH3G, IDS, IER2, IFI16, IFI27L1, IFI27L2, IFI35, IFITM1, IFITM2, IFITM3, IFNG, IFNGR1, IFT25, IGBP1, IGF2R, IKBKE, IKZF1, IKZF2, IKZF3, IL10RA, IL18R1, IL18RAP, IL2RB, IL2RG, IL32, IL6ST, IL7R, ILF2, ILF3, ILK, IMMT, IMP3, IMPDH1, IMPDH2, INPP4B, IPO5, IQGAP1, IQGAP2, IRF1, ISCU, ISG15, ISG20, ITCH, ITGA4, ITGA6, ITGAE, ITGAL, ITGB1, ITGB1BP1, ITGB2, ITGB3BP, ITGB7, ITK, ITM2A, ITM2B, ITM2C, ITPA, ITPKB, ITPR2, JAK1, JAK2, JAK3, JAML, JPT1, JTB, JUN, JUNB, JUND, KANSL1, KAT7, KDM6A, KGD4, KHSRP, KIDINS220, KIF11, KIF15, KIF20B, KIF22, KIF5B, KIF5C, KIFC1, KLF13, KLF2, KLF3, KLF6, KLF9, KLRB1, KLRC4, KLRD1, KLRF1, KLRG1, KLRK1, KMT2A, KNL1, KNTC1, KPNA2, KPNB1, KRR1, KRT10, KXD1, LAG3, LAGE3, LAMP1, LAMP2, LAMTOR1, LAMTOR2, LAMTOR4, LAMTOR5, LAPTM4A, LARP4B, LASP1, LAT, LBH, LBR, LCK, LCP1, LCP2, LDHA, LDHB, LDLRAP1, LEF1, LEPROTL1, LGALS1, LGALS3, LGALS9, LIG1, LIMD2, LIME1, LIMS1, LITAF, LLGL2, LMAN1, LMAN2, LMNB1, LMNB2, LNPEP, LPAR6, LPCAT1, LPCAT3, LPXN, LRBA, LRPPRC, LRRC45, LRRC58, LRRC8C, LRRCC1, LRRFIP1, LSM10, LSM2, LSM3, LSM4, LSM5, LSM6, LSM7, LSP1, LSR, LST1, LTB, LTK, LTV1, LUC7L2, LUC7L3, LY6E, LY75, LYAR, LYPLA1, LYRM4, LYST, MACF1, MACROH2A1, MAD1L1, MAD2L1, MAD2L2, MAF, MAF1, MAGOH, MAGOHB, MAL, MALT1, MAML2, MAN1A2, MAN2A1, MANF, MAP1LC3B, MAP2K3, MAP3K2, MAP3K8, MAP4, MAP4K1, MAPK1, MAPK1IP1L, MAPKAPK2, MAPRE2, MARCKSL1, MAT2A, MATK, MAZ, MBD2, MBNL1, MBNL2, MBP, MCL1, MCM2, MCM3, MCM4, MCM5, MCM6, MCM7, MCMBP, MCUB, MCUR1, MDFIC, MDH1, MDH2, ME1, ME2, MEA1, MED10, MED13, MED15, MEI1, MEMO1, METAP2, METRNL, METTL26, METTL5, MGAT4A, MGST3, MIA3, MICOS10, MICOS13, MIEN1, MIF, MIF4GD, MIS18BP1, MKI67, MKLN1, MKNK1, MKNK2, MLEC, MMADHC, MMP24OS, MND1, MOB1A, MOB2, MORC3, MPC1, MPC2, MPDU1, MPG, MPHOSPH9, MPRIP, MPST, MRPL10, MRPL11, MRPL12, MRPL13, MRPL14, MRPL15, MRPL16, MRPL18, MRPL2, MRPL21, MRPL22, MRPL28, MRPL3, MRPL32, MRPL33, MRPL34, MRPL35, MRPL37, MRPL4, MRPL41, MRPL43, MRPL51, MRPL52, MRPL54, MRPL57, MRPS10, MRPS12, MRPS15, MRPS16, MRPS18B, MRPS18C, MRPS21, MRPS24, MRPS33, MRPS34, MRPS35, MRPS6, MRTO4, MSH2, MSH6, MSL2, MSN, MT-ATP6, MT-CO1, MT-CO2, MT-CO3, MT-CYB, MT-ND1, MT-ND2, MT-ND3, MT-ND4, MT-ND4L, MT-ND5, MT-ND6, MT1E, MT1F, MT1X, MT2A, MTCH2, MTDH, MTHFD1, MTHFD2, MTLN, MTMR1, MTPN, MTSS1, MVD, MXD4, MYBL1, MYBL2, MYC, MYCBP2, MYH9, MYL12A, MYL12B, MYL6, MYL6B, MYO1F, MYO1G, MYO9B, MZT2A, MZT2B, N4BP2, N4BP2L2, NAA38, NAA50, NABP2, NACA, NAP1L1, NAP1L4, NASP, NBDY, NCAPD2, NCAPD3, NCAPG, NCAPG2, NCAPH, NCBP2AS2, NCF1, NCK2, NCKAP1L, NCOA7, NCOR1, NCOR2, NCR3, NDC80, NDFIP1, NDUFA1, NDUFA11, NDUFA12, NDUFA13, NDUFA2, NDUFA3, NDUFA6, NDUFA7, NDUFA9, NDUFAB1, NDUFAF3, NDUFB1, NDUFB10, NDUFB11, NDUFB2, NDUFB3, NDUFB4, NDUFB5, NDUFB6, NDUFB7, NDUFB8, NDUFB9, NDUFC1, NDUFC2, NDUFS2, NDUFS3, NDUFS5, NDUFS6, NDUFS7, NDUFS8, NDUFV1, NDUFV2, NECAP1, NEDD8, NEIL3, NEK7, NELL2, NENF, NFAT5, NFATC2, NFIL3, NFKB1, NFKBIA, NFKBIZ, NFYB, NHERF1, NHP2, NIBAN1, NICOL1, NIFK, NIN, NINJ1, NIPBL, NKG7, NKTR, NLRC3, NLRC5, NME1, NME2, NMRK1, NNT, NOLC1, NONO, NOP10, NOP14, NOP16, NOP53, NOP56, NOP58, NOSIP, NPDC1, NPM1, NR1D2, NR3C1, NRIP1, NRROS, NSA2, NSD2, NSD3, NSF, NSG1, NSMCE1, NT5C, NUBP2, NUCB2, NUCKS1, NUCLEOLIN, NUDCD2, NUDT1, NUDT21, NUDT5, NUFIP2, NUP107, NUP214, NUP42, NUP50, NUP58, NUP98, NUSAP1, NUTF2, OAZ1, OCIAD2, ODC1, ODF2L, OGA, OGT, OLA1, ORAI1, ORC6, OSBPL8, OST4, OSTF1, OXCT1, OXNAD1, P2RY8, P4HB, PA2G4, PABIR2, PABPC1, PABPN1, PAFAH1B1, PAFAH1B3, PAG1, PAICS, PAIP2, PALM2AKAP2, PANK2, PAPOLA, PARK7, PARN, PARP1, PARP14, PARP15, PARP8, PARVB, PASK, PAXX, PBDC1, PBX4, PCBP1, PCBP2, PCED1B, PCID2, PCIF1, PCLAF, PCNA, PCSK1N, PCSK7, PDCD4, PDCD5, PDCL3, PDE4B, PDE4D, PDE7A, PDIA3, PDIA4, PDIA6, PDLIM2, PDXDC1, PEBP1, PECAM1, PELI1, PER1, PET100, PFDN1, PFDN2, PFDN4, PFDN5, PFDN6, PFKFB3, PFKP, PFN1, PGAM1, PGK1, PGLS, PGRMC2, PHACTR2, PHB1, PHB2, PHC3, PHF14, PHF19, PHF20, PHF3, PHF5A, PHGDH, PHPT1, PHYKPL, PIH1D1, PIK3IP1, PIK3R1, PIM1, PIM2, PIM3, PIN4, PIP4K2A, PITPNC1, PJA2, PKM, PKMYT1, PKN1, PLAAT3, PLAAT4, PLAC8, PLCB1, PLCG1, PLCL2, PLEK, PLEKHA1, PLEKHJ1, PLGRKT, PLK4, PLP2, PLPBP, PLSCR3, PLXND1, PMVK, PNISR, PNN, PNP, PNRC1, POLA1, POLA2, POLD1, POLD2, POLD3, POLD4, POLE2, POLE4, POLR1D, POLR1H, POLR2E, POLR2G, POLR2I, POLR2J, POLR2K, POLR2L, POLR3GL, POM121C, POMP, POP7, PPA1, PPDPF, PPIA, PPIB, PPID, PPIF, PPIH, PPM1G, PPP1CA, PPP1CB, PPP1CC, PPP1R10, PPP1R14B, PPP1R16B, PPP1R18, PPP1R2, PPP1R7, PPP2CA, PPP2R5A, PPP2R5C, PPP3CC, PPP4C, PPP6R1, PPP6R2, PPT1, PQBP1, PRDM1, PRDX1, PRDX2, PRDX3, PRDX4, PRDX5, PRDX6, PRELID1, PRF1, PRIM1, PRKCA, PRKCB, PRKCH, PRKDC, PRMT1, PRNP, PROSER1, PRPF6, PRPF8, PRR13, PRR5, PRRC2B, PRSS23, PSAP, PSENEN, PSIP1, PSMA1, PSMA2, PSMA3, PSMA4, PSMA5, PSMA6, PSMA7, PSMB1, PSMB10, PSMB2, PSMB3, PSMB6, PSMB7, PSMB8, PSMB9, PSMC3, PSMC4, PSMC5, PSMD1, PSMD11, PSMD13, PSMD14, PSMD2, PSMD3, PSMD4, PSMD5, PSMD6, PSMD8, PSMD9, PSME1, PSME2, PSME4, PSMG1, PSMG2, PTBP1, PTGDR, PTGER2, PTGES3, PTMA, PTMS, PTP4A2, PTPMT1, PTPN18, PTPN22, PTPN4, PTPN6, PTPN7, PTPRA, PTPRC, PTPRCAP, PTPRE, PTPRJ, PTRHD1, PTTG1, PUF60, PUM2, PXMP2, PXN, PYCARD, PYHIN1, PYROXD1, PYURF, QKI, R3HDM1, R3HDM4, RAB11A, RAB11B, RAB1B, RAB21, RAB27A, RAB29, RAB37, RAB5C, RAB5IF, RAB9A, RABGAP1L, RABL6, RAC1, RAC2, RACGAP1, RACK1, RAD21, RAD23B, RAD51, RAD51C, RALBP1, RALGAPA1, RALY, RAN, RANBP1, RANBP2, RAP1B, RAP2B, RAPGEF1, RASAL3, RASGRP1, RASGRP2, RASSF1, RASSF5, RB1, RBBP4, RBBP7, RBBP8, RBIS, RBL2, RBM17, RBM25, RBM3, RBM33, RBM38, RBM39, RBM42, RBM8A, RBMS1, RBPJ, RBX1, RCAN3, RCBTB2, RCC2, RCSD1, RECQL, REL, RESF1, RFC1, RFC2, RFC3, RFC4, RFC5, RFTN1, RGCC, RGS1, RGS10, RGS14, RGS19, RHOA, RHOC, RHOG, RHOH, RIOK3, RIPOR2, RMI2, RNASEH2A, RNASEH2B, RNASEH2C, RNASEK, RNASET2, RNF115, RNF125, RNF130, RNF149, RNF166, RNF167, RNF181, RNF19A, RNF213, RNGTT, RNH1, RNPEPL1, RNPS1, ROCK1, ROMO1, RORA, RPA1, RPA3, RPAP3, RPL10, RPL10A, RPL11, RPL12, RPL13, RPL13A, RPL14, RPL15, RPL17, RPL18, RPL18A, RPL19, RPL21, RPL22, RPL22L1, RPL23, RPL23A, RPL24, RPL26, RPL26L1, RPL27, RPL27A, RPL28, RPL29, RPL3, RPL30, RPL31, RPL32, RPL34, RPL35, RPL35A, RPL36, RPL36A, RPL36AL, RPL37, RPL37A, RPL38, RPL39, RPL39L, RPL4, RPL41, RPL5, RPL6, RPL7, RPL7A, RPL8, RPL9, RPLP0, RPLP1, RPLP2, RPS10, RPS11, RPS12, RPS13, RPS14, RPS15, RPS15A, RPS16, RPS17, RPS18, RPS19, RPS19BP1, RPS2, RPS20, RPS21, RPS23, RPS24, RPS25, RPS26, RPS27, RPS27A, RPS27L, RPS28, RPS29, RPS3, RPS3A, RPS4X, RPS4Y1, RPS5, RPS6, RPS6KA3, RPS7, RPS8, RPS9, RPSA, RPUSD3, RRBP1, RRM1, RRM2, RSBN1, RSL1D1, RSU1, RTF1, RTF2, RTRAF, RUNX2, RUNX3, RUVBL2, RWDD1, RWDD3, S100A10, S100A11, S100A4, S100A6, S1PR4, S1PR5, SAC3D1, SAE1, SAMD1, SAMD3, SAMHD1, SAMSN1, SAP18, SAP30, SARAF, SARNP, SASH3, SAT1, SATB1, SAXO6, SCAF4, SCAMP2, SCAND1, SCML4, SCP2, SDF2L1, SDHC, SDHD, SEC11A, SEC11C, SEC13, SEC24B, SEC61B, SEC61G, SECISBP2, SEL1L, SELENOH, SELENOK, SELENOM, SELENOS, SELENOT, SELENOW, SELL, SELPLG, SEM1, SEMA4D, SEPHS1, SEPHS2, SEPTIN1, SEPTIN11, SEPTIN6, SEPTIN7, SEPTIN9, SERBP1, SERF2, SERINC1, SERINC5, SERP1, SERPINB1, SESN1, SESN3, SET, SETD2, SETD5, SF1, SF3A3, SF3B1, SF3B2, SF3B4, SF3B5, SF3B6, SFPQ, SFXN1, SH2D1A, SH2D2A, SH3BGRL3, SH3BP1, SH3BP5, SH3KBP1, SH3YL1, SHCBP1, SHMT1, SHMT2, SIK3, SIPA1, SIPA1L1, SIRPG, SIRT2, SIT1, SIVA1, SKA2, SKA3, SKIC3, SLA2, SLAMF1, SLAMF7, SLBP, SLC20A1, SLC25A1, SLC25A11, SLC25A3, SLC25A36, SLC25A39, SLC25A46, SLC25A5, SLC25A6, SLC29A1, SLC35D2, SLC38A1, SLC38A5, SLC43A3, SLC4A10, SLC4A7, SLCO3A1, SLF1, SLFN5, SLIRP, SLTM, SMAD2, SMAD4, SMAP2, SMARCA2, SMARCA4, SMARCB1, SMC1A, SMC2, SMC3, SMC4, SMC6, SMCHD1, SMDT1, SMG1, SMIM10L1, SMIM12, SMIM15, SMIM19, SMIM26, SMNDC1, SMS, SND1, SNF8, SNIP1, SNRNP25, SNRNP27, SNRNP40, SNRNP70, SNRPA, SNRPA1, SNRPB, SNRPB2, SNRPC, SNRPD1, SNRPD2, SNRPE, SNRPF, SNRPG, SNU13, SNX10, SNX9, SOCS1, SOCS3, SOD1, SON, SORL1, SP140, SPATS2L, SPC25, SPCS1, SPCS3, SPINT2, SPN, SPOCK2, SPON2, SPSB3, SPTAN1, SPTBN1, SPTSSA, SREK1, SREK1IP1, SRGN, SRI, SRM, SRP14, SRP9, SRPK1, SRPK2, SRPRA, SRRM2, SRRT, SRSF1, SRSF10, SRSF11, SRSF2, SRSF3, SRSF6, SRSF7, SRSF9, SS18L2, SSBP1, SSBP3, SSBP4, SSH2, SSNA1, SSR2, SSR3, SSR4, SSRP1, SSU72, ST13, ST6GAL1, STAT1, STAT3, STAT4, STIM2, STK10, STK17A, STK17B, STK38, STK4, STMN1, STMP1, STN1, STOML2, STRN, STT3B, STUB1, STX16, STXBP2, SUB1, SUCLG1, SUCO, SUGP2, SUMO1, SUMO2, SUMO3, SUN2, SUPT16H, SUPT4H1, SUPT5H, SUSD3, SUZ12, SVIP, SYAP1, SYNC, SYNCRIP, SYNE1, SYNE2, SYNGR2, SYPL1, SYTL2, SYTL3, SZRD1, TAB2, TACO1, TADA3, TAF10, TAF11, TAF15, TAF9, TAGAP, TAGLN2, TALDO1, TANK, TAP1, TAP2, TAPBP, TARDBP, TASOR2, TBC1D10C, TBCA, TBCB, TBL1XR1, TBX21, TC2N, TCEA1, TCERG1, TCF19, TCF25, TCF7, TCP1, TECR, TENT5C, TERF1, TERF2IP, TESC, TESPA1, TEX264, TFAM, TFDP1, TFDP2, TGFB1, TGFBR2, TGFBR3, TGOLN2, THAP11, THEM4, THEMIS, THEMIS2, THOC2, THOC3, THOC7, THRAP3, THYN1, TIAL1, TIGIT, TIMELESS, TIMM13, TIMM17A, TIMM17B, TIMM8B, TIMP1, TK1, TKT, TLE1, TLE5, TLN1, TM9SF3, TMA7, TMBIM6, TMED9, TMEM106C, TMEM109, TMEM123, TMEM126A, TMEM141, TMEM14A, TMEM14B, TMEM14C, TMEM165, TMEM203, TMEM219, TMEM238, TMEM256, TMEM258, TMEM50A, TMEM59, TMIGD2, TMPO, TMSB10, TMSB4X, TMX1, TNFAIP3, TNFAIP8, TNFRSF1B, TNFRSF25, TNFSF10, TNFSF12, TNFSF8, TNIP3, TNRC6B, TOB1, TOMM20, TOMM22, TOMM5, TOMM6, TOMM7, TOP1, TOP2A, TOP2B, TOPBP1, TOX2, TP53BP2, TPD52, TPGS2, TPI1, TPM3, TPM4, TPR, TPRKB, TPST2, TPT1, TPX2, TRA2B, TRABD2A, TRADD, TRAF3IP3, TRAF5, TRAM1, TRAP1, TRAPPC1, TRAPPC10, TRAPPC6A, TRAT1, TRIAP1, TRIB2, TRIM28, TRIM33, TRIM59, TRIOBP, TRIP12, TRIR, TRMT112, TROAP, TSC22D3, TSEN15, TSEN54, TSPAN14, TSPAN32, TSPO, TSPYL2, TSR3, TSTD1, TTC17, TTC38, TTC39C, TTN, TUBA1B, TUBA1C, TUBA4A, TUBB, TUBB4B, TUFM, TUSC2, TWF2, TXK, TXN, TXN2, TXNDC17, TXNIP, TXNL1, TXNL4A, TYMS, TZMP1, U2AF1L4, UBA1, UBA2, UBA3, UBA52, UBALD2, UBASH3A, UBB, UBC, UBE2C, UBE2D2, UBE2E3, UBE2F, UBE2G1, UBE2I, UBE2K, UBE2L3, UBE2L6, UBE2N, UBE2S, UBE2T, UBE2V1, UBE2V2, UBL3, UBL5, UBL7, UBQLN2, UBR4, UBR7, UBXN1, UBXN11, UBXN4, UCHL3, UCHL5, UCP2, UFC1, UFD1, UGCG, UGP2, UHRF1, UHRF2, UNG, UPF3A, UPP1, UQCC2, UQCR10, UQCR11, UQCRB, UQCRC1, UQCRC2, UQCRFS1, UQCRH, UQCRQ, URM1, USO1, USP1, USP15, USP24, USP28, USP36, USP39, USP9X, UTP18, UTRN, UTY, UXT, VAMP2, VAMP5, VAMP8, VAV3, VBP1, VCL, VCPIP1, VDAC1, VDAC3, VEGFB, VIM, VOPP1, VPS13C, VPS25, VPS26A, VPS28, VPS37B, VRK1, VSIR, VTI1B, WARS1, WASHC3, WDR1, WDR76, WDR82, WDR83OS, WIPF1, WNK1, XBP1, XPO1, XRCC5, XRCC6, XRN1, XRN2, YBX1, YBX3, YEATS4, YPEL3, YWHAB, YWHAE, YWHAH, YWHAQ, YWHAZ, YY1, ZAP70, ZBP1, ZBTB16, ZBTB20, ZBTB38, ZBTB7A, ZC3H18, ZC3H7A, ZC3HAV1, ZCCHC17, ZCRB1, ZEB2, ZFP36, ZFP36L1, ZFP36L2, ZMIZ1, ZMYND19, ZNF207, ZNF217, ZNF22, ZNF367, ZNF428, ZNF511, ZNF683, ZNF831, ZNHIT1, ZWILCH, ZWINT, ZYX

Column: 41467_2023_37230_MOESM4_ESM.xlsx-Supplemental_Table_1-cluster; 41467_2023_37230_MOESM10_ESM.xlsx-FigS3-seurat_clusters; 41467_2023_37230_MOESM10_ESM.xlsx-FigS4A-cluster; 41467_2023_37230_MOESM10_ESM.xlsx-FigS4B-Unnamed_0; 41467_2023_37230_MOESM10_ESM.xlsx-Fig3D-cluster; and 1 more
Caption: (TCR) sequences for the sorted cells (Supplementary Fig. 2A). After dimensionality reduction of the **1**  Supplementary Data 1
Genes (7): C2, C3, C4A, C5, C6, C7, C9

Column: 41467_2023_37230_MOESM5_ESM.xlsx-Sheet1-Proliferation
Caption: gene expression and T cell receptor (TCR) sequences for the sorted cells (Supplementary Fig. **2**)  Supplementary Data 2
Genes (52): ANLN, ASPM, BIRC5, CCNA2, CCNB1, CCNB2, CCND1, CD63, CDC20, CDCA8, CDKN3, CENPE, CENPF, CEP55, CKAP2L, DLGAP5, FOXM1, GTSE1, H1-2, H1-3, H1-4, H1-5, H2AC14, H2AZ1, H4C3, HJURP, HMGB1, HMGB2, HMMR, KIF11, KIF14, KIF15, KIF2C, LMNA, MCM3, MKI67, NCAPG, NUSAP1, PCLAF, PCNA, PLK1, PRC1, RRM2, SMC4, STMN1, TK1, TOP2A, TPX2, TUBA1B, TUBB, TYMS, UBE2C

Column: 41467_2023_37230_MOESM5_ESM.xlsx-Sheet1-S_Phase
Caption: gene expression and T cell receptor (TCR) sequences for the sorted cells (Supplementary Fig. **2**)  Supplementary Data 2
Genes (43): ATAD2, BLM, BRIP1, CASP8AP2, CCNE2, CDC45, CDC6, CDCA7, CENPU, CHAF1B, CLSPN, DSCC1, DTL, E2F8, EXO1, FEN1, GINS2, GMNN, HELLS, MCM2, MCM4, MCM5, MCM6, MSH2, NASP, PCNA, POLA1, POLD3, PRIM1, RAD51, RAD51AP1, RFC2, RPA2, RRM1, RRM2, SLBP, TIPIN, TYMS, UBR7, UHRF1, UNG, USP1, WDR76

Column: 41467_2023_37230_MOESM5_ESM.xlsx-Sheet1-G2_M_Phase
Caption: gene expression and T cell receptor (TCR) sequences for the sorted cells (Supplementary Fig. **2**)  Supplementary Data 2
Genes (54): ANLN, ANP32E, AURKA, AURKB, BIRC5, BUB1, CBX5, CCNB2, CDC20, CDC25C, CDCA2, CDCA3, CDCA8, CDK1, CENPA, CENPE, CENPF, CKAP2, CKAP2L, CKAP5, CKS1B, CKS2, CTCF, DLGAP5, ECT2, G2E3, GAS2L3, GTSE1, HJURP, HMGB2, HMMR, JPT1, KIF11, KIF20B, KIF23, KIF2C, LBR, MKI67, NCAPD2, NDC80, NEK2, NUF2, NUSAP1, PIMREG, PSRC1, RANGAP1, SMC4, TACC3, TMPO, TOP2A, TPX2, TTK, TUBB4B, UBE2C

Column: 41467_2023_37230_MOESM5_ESM.xlsx-Sheet1-Viral_Specific
Caption: gene expression and T cell receptor (TCR) sequences for the sorted cells (Supplementary Fig. **2**)  Supplementary Data 2
Genes (26): ANTXR2, ANXA1, AOAH, AUTS2, BACH2, C1orf21, CCR7, CD300A, EPHA4, GADD45B, GLUL, GPR183, IL7R, ITGA5, KLF3, MATK, MBP, MYC, PERP, RARA, RORA, S1PR1, SATB1, SELL, TCF7, TNFSF14

Column: 41467_2023_37230_MOESM5_ESM.xlsx-Sheet1-Influenza_Specific
Caption: gene expression and T cell receptor (TCR) sequences for the sorted cells (Supplementary Fig. **2**)  Supplementary Data 2
Genes (15): ARL4A, AUTS2, CCND3, CLDND1, GPR15, GPR183, IL7R, KLF3, KLRC1, LYAR, NUDT11, PIK3R1, PTGER2, RARA, YPEL5

Column: 41467_2023_37230_MOESM5_ESM.xlsx-Sheet1-Activation
Caption: gene expression and T cell receptor (TCR) sequences for the sorted cells (Supplementary Fig. **2**)  Supplementary Data 2
Genes (469): ABL1, ADA, ADAM17, ADAM8, AGER, AIF1, AIRE, AKT1, ANXA1, AP3B1, AP3D1, APBB1IP, ARG1, ARG2, ATG5, ATP7A, AZI2, B2M, BAD, BATF, BAX, BCL10, BCL11B, BCL2, BCL3, BCL6, BMP4, BTLA, BTN2A2, BTN3A1, CAMK4, CARD11, CASP3, CASP8, CAV1, CBFB, CBLB, CCDC88B, CCL19, CCL2, CCL21, CCL5, CCND3, CCR2, CCR6, CCR7, CCR9, CD151, CD160, CD1C, CD1D, CD2, CD209, CD24, CD27, CD274, CD276, CD28, CD300A, CD3D, CD3E, CD3G, CD4, CD40LG, CD44, CD46, CD47, CD5, CD55, CD6, CD7, CD70, CD74, CD80, CD81, CD83, CD86, CD8A, CD8B, CDC42, CDH26, CEACAM1, CEBPB, CGAS, CHD7, CLC, CLEC4A, CLEC4G, CLEC7A, CLPTM1, CORO1A, CR1, CRTAM, CSK, CTLA4, CTPS1, CTSL, CXADR, CYP26B1, CYRIB, DDOST, DLG1, DLG5, DLL4, DNAJA3, DOCK2, DOCK8, DPP4, DROSHA, DTX1, DUSP10, DUSP3, EBI3, EFNB1, EFNB3, EGR1, EGR3, EIF2AK4, ELF4, ENTPD7, EOMES, EPO, ERBB2, F2RL1, FADD, FANCA, FANCD2, FCER1G, FCGR2B, FGL1, FGL2, FKBP1A, FKBP1B, FLOT2, FOXJ1, FOXN1, FOXP1, FOXP3, FUT7, FYN, FZD5, FZD7, GATA3, GBA1, GLI2, GLI3, GLMN, GNRH1, GPAM, GPHRA, GPHRB, GPNMB, GPR183, GRAP2, GRB2, GSN, HAVCR2, HES1, HFE, HHLA2, HLA-A, HLA-DMB, HLA-DOA, HLA-DPA1, HLA-DPB1, HLA-DRA, HLA-DRB1, HLA-DRB3, HLA-E, HLA-G, HLX, HMGB1, HSPD1, HSPH1, ICAM1, ICOS, ICOSLG, IDO1, IFNA1, IFNA10, IFNA13, IFNA14, IFNA16, IFNA17, IFNA2, IFNA21, IFNA4, IFNA5, IFNA6, IFNA7, IFNA8, IFNB1, IFNE, IFNG, IFNK, IFNL1, IFNW1, IGF1, IGF2, IGFBP2, IHH, IL10, IL12A, IL12B, IL12RB1, IL15, IL18, IL18R1, IL1A, IL1B, IL2, IL20RB, IL21, IL23A, IL23R, IL27, IL27RA, IL2RA, IL36B, IL36R, IL4, IL4R, IL6, IL6R, IL6ST, IL7, IL7R, INS, IRF1, IRF4, ITGAL, ITK, ITPKB, JAG2, JAK3, JAML, JMJD6, KAT2A, KIF13B, KIT, KLRC1, KLRC4-KLRK1, KLRK1, LAG3, LAPTM5, LAT, LAX1, LCK, LCP1, LEF1, LEP, LEPR, LFNG, LGALS1, LGALS3, LGALS7B, LGALS9, LGALS9B, LGALS9C, LIG4, LILRB1, LILRB2, LILRB4, LMBR1L, LMO1, LOXL3, LRRC32, LY9, LYN, MAD1L1, MAFB, MALT1, MAP3K8, MAPK8IP1, MARCHF7, MDK, METTL3, MICA, MICB, MR1, MSN, MTOR, MYB, MYH9, NCAPH2, NCK1, NCK2, NCKAP1L, NCSTN, NDFIP1, NFATC2, NFKBID, NFKBIZ, NHEJ1, NKAP, NKX2-3, NLRC3, NLRP3, NOD2, NRARP, PAG1, PAK1, PAK2, PAK3, PATZ1, PAWR, PAX1, PCK1, PDCD1, PDCD1LG2, PDPK1, PELI1, PIK3CA, PIK3CD, PIK3CG, PIK3R1, PIK3R6, PKNOX1, PLA2G2D, PLA2G2F, PNP, PPP3CA, PPP3CB, PRDM1, PRDX2, PRELID1, PREX1, PRKAR1A, PRKCQ, PRKCZ, PRKDC, PRNP, PRR7, PSEN1, PSMB10, PSMB11, PTGER4, PTPN11, PTPN2, PTPN22, PTPN6, PTPRC, PYCARD, RAB27A, RAB29, RABL3, RAC1, RAC2, RAG1, RAG2, RARA, RASAL3, RASGRP1, RC3H1, RC3H2, RELB, RHOH, RIPK2, RIPK3, RIPOR2, RORA, RORC, RPL22, RPS3, RPS6, RSAD2, RUNX1, RUNX3, SART1, SASH3, SCGB1A1, SCRIB, SDC4, SELENOK, SEMA4A, SFTPD, SH3RF1, SHH, SIRPA, SIRPB1, SIRPG, SIT1, SLA2, SLAMF6, SLC11A1, SLC46A2, SLC7A1, SMAD3, SMAD7, SOCS1, SOCS5, SOCS6, SOD1, SOS1, SOS2, SOX12, SOX13, SOX4, SP3, SPINK5, SPN, SPTA1, SRC, SRF, STAT3, STAT5B, STK11, STOML2, SYK, TARM1, TBX21, TCF7, TCIRG1, TESPA1, TFRC, TGFBR2, THEMIS, THY1, TIGIT, TIPE2, TMEM131L, TMEM98, TMIGD2, TNFRSF13C, TNFRSF14, TNFRSF18, TNFRSF1B, TNFRSF21, TNFRSF4, TNFSF11, TNFSF13B, TNFSF14, TNFSF18, TNFSF4, TNFSF8, TNFSF9, TOX, TP53, TRAF6, TREML2, TREX1, TSC1, TWSG1, VAV1, VCAM1, VNN1, VSIG4, VSIR, VTCN1, WAS, WDFY4, WNT1, WNT4, XBP1, XCL1, YES1, ZAP70, ZBTB1, ZBTB16, ZBTB7B, ZC3H12A, ZC3H8, ZFP36L1, ZFP36L2, ZFPM1, ZMIZ1, ZNF683, ZP3, ZP4

Column: 41467_2023_37230_MOESM8_ESM.xlsx-Sheet1-Marker
Caption: stimulated with phorbol myristate acetate (PMA) and ionomycin in the presence of GolgiStop (BD, #**5**)  Supplementary Data 5
Genes (12): CCR6, CCR7, CD14, CD19, CD27, CD38, CD4, CXCR3, CXCR5, IL17A, IL4, IL7R

Column: 41467_2023_37230_MOESM10_ESM.xlsx-FigS3-orig_cluster_order; 41467_2023_37230_MOESM10_ESM.xlsx-Fig3F-cluster
Genes (6): C2, C3, C4A, C5, C6, C7
